Paper: PMC13743456
Gene lists read by software from the paper's tables and supplementary files (Rummagene). Names were converted to human gene symbols, whatever the organism studied; row order is not kept.

Column: v1.xml-Table_1-Gene
Genes (42): STAG2 INHBA CDKN2A APC AR TSC2 STK11 TP53 EPHB1 ATRX KDM6A PIK3CB RARA LRP1B MET BRAF KIT PIK3CA NOTCH3 FGF10 CTNNB1 RUNX1 NKX2-1 POLD1 SUFU PMS2 SPTA1 RET CARD11 MED12 BRCA2 KRAS ERBB2 FANCA KMT2C FLT1 KEL ALK EGFR SDHA RAC1 SETD2
